Paper: PMC8249588
Gene lists read by software from the paper's tables and supplementary files (Rummagene). Names were converted to human gene symbols, whatever the organism studied; row order is not kept.

Column: fphar-12-693061.nxml--Gene_name
Caption: the candidate targets for PF treatment with sinensetin; in total, 52 targets were obtained (**Table 1**)  Potential targets for PF treatment with sinensetinABCB1ABCC1ACHEADORA1ALKALOX5APEX1ARG1BCL2L1BMP4CA4CCNB1CDK1CDK2CFTRCXCR1CYP1A1CYP1A2CYP1B1EGFRESR1F2FLT3GSK3BIGF1RINSRKDRKITMAPK1METMMP12MMP13MMP2MMP9MPONOS2NOX4PARP1PIK3CGPLA2G2APLGPLK1PTGS2PTK2SRCSYKTERTTOP1TOP2ATTRTYRXDH
Genes (52): ABCB1 ABCC1 ACHE ADORA1 ALK ALOX5 APEX1 ARG1 BCL2L1 BMP4 CA4 CCNB1 CDK1 CDK2 CFTR CXCR1 CYP1A1 CYP1A2 CYP1B1 EGFR ESR1 F2 FLT3 GSK3B IGF1R INSR KDR KIT MAPK1 MET MMP12 MMP13 MMP2 MMP9 MPO NOS2 NOX4 PARP1 PIK3CG PLA2G2A PLG PLK1 PTGS2 PTK2 SRC SYK TERT TOP1 TOP2A TTR TYR XDH
